Paper: PMC9972144
Gene lists read by software from the paper's tables and supplementary files (Rummagene). Names were converted to human gene symbols, whatever the organism studied; row order is not kept.

Column: CAM4-12-4921-s002.docx-0-Gene_symbol
Caption: was collected from previous studies, 25 , 26 , 27 as shown in Table **S1**  Tables S1‐S2  Click here for additional data file
Genes (33): IL1B NOD1 NLRP7 GPX4 CASP4 NLRP6 TNF PLCG1 GSDMC AIM2 CASP1 CASP9 CASP6 NOD2 IL6 CASP5 CASP3 TIRAP NLRC4 GSDMA PRKACA ELANE NLRP1 CASP8 NLRP3 GSDME IL18 GSDMD GSDMB SCAF11 PJVK PYCARD NLRP2

Column: CAM4-12-4921-s002.docx-1-Table_S2_Correlation_analysis_between_pyroptosis_score_and_immune_effectors_1
Caption: was collected from previous studies, 25 , 26 , 27 as shown in Table **S1**  Tables S1‐S2  Click here for additional data file
Genes (49): STAT1 HLA-DQB1 TAP2 HLA-DQA2 CXCL9 CXCL10 HLA-C CLEC9A HLA-DRB1 CD2 CD8B THBD HLA-DPA1 TAPBP HLA-DPB1 B2M GZMA IDO1 CTLA4 IRF8 CMKLR1 HLA-DQA1 HLA-DMA HLA-DRA HLA-E CD274 TAP1 HLA-A NKG7 GZMK IFNG HLA-DMB BATF3 CD3D XCR1 CD8A PSMB10 HLA-DOA PRF1 HLA-B LAG3 CD3E GZMB HLA-F HLA-G PDCD1 PDCD1LG2 CD27 HLA-DOB
